Paper: PMC12285138 (part 1 of 3)
Gene lists read by software from the paper's tables and supplementary files (Rummagene). Names were converted to human gene symbols, whatever the organism studied; row order is not kept.

Column: 13059_2025_3667_MOESM1_ESM.xlsx-Overlap_with_cancer_gene_census-OVERLAP_WITH_COSMIC_Cancer_gene_census; 13059_2025_3667_MOESM1_ESM.xlsx-Overlap_between_lines-OVERLAP_BETWEEN_R273H_LINES_highlighted_present_in_more_than_one_cell_line
Genes (341): SLC39A7, VPS35, OR56A3, PCDHGA4, POF1B, DPH6, ANKRD18B, KIF15, GPR150, KIAA0825, CRIP2, ASXL1, HARS1, DEFB131B, ITGAM, SLAMF7, PLCL1, PRR12, CFAP54, GREB1L, KYNU, EPHB4, BCL9, PRMT8, ELP4, NAV1, TNFRSF1B, SLC9A7, ABCD4, TAF1, CYP4A22, AGT, TMCC2, RAMAC, TRAP1, DMXL1, CAMK2A, CHD7, RAB3GAP2, MYH9, MRPL28, ADGRG4, UBR4, SHANK1, WNT9B, MEGF10, ONECUT3, FXR2, VLDLR, ITPRIP, WDR47, PML, PDE1B, NLN, PCCA, PITPNM2, OPRM1, FAM184B, KSR1, KMT2B, PLAT, SLC5A8, IRAK3, HAUS1, DCAF12L1, ADAM33, CCN2, KIF12, TCF20, MAGEC1, PSMC2, RPA2, RAC3, PTGR2, MYCBP2, EP300, MUC17, OR5L2, TNRC6A, DHX30, LILRA5, DNAI3, BTBD7, COQ3, SCN2A, PPP1R15B, ASB10, RAD54B, PTPRC, CDH6, DNAH11, BDP1, CHL1, PCDHA11, ANKRD24, MFAP1, CENPC, NBAS, VPS13C, NRP1, SEMA6B, CALR3, KLHL24, AXL, ITGBL1, TMEM132D, WWC1, TLNRD1, SOS1, MUC3A, AGL, ZNF521, SLC4A8, KNTC1, MAGEB1, TULP1, DDIT3, TRIM52, DNAJC10, PPP1R1B, SP8, WDR76, ETV3, ID1, IGBP1, TTN, MLLT6, EPB41L2, AK5, GIMAP6, YDJC, SHCBP1, COLGALT1, RIPPLY2, RIPOR2, AMD1, MKI67, OR4D2, ELP3, ZC3H10, COL11A1, SLC14A2, AP2A1, STT3B, TMEM207, NR2C1, FERMT2, RC3H1, MUC4, MYH13, CHRNB3, APOH, ZNF280D, NHLRC1, OR11H6, CCAR1, USP9X, COPA, C5orf15, ENTPD7, ATAD5, ZNF106, NRXN3, ACTL6A, MYH6, ZNF318, HRNR, TP53, FLI1, GAB2, MROH2A, ARRDC1, ALG13, HTATSF1, PCDHA9, CAPN8, NAIF1, CASP8, DLGAP1, C11orf97, DAAM1, ZNF703, PTPRF, MED14, MLIP, KDM7A, OGFOD3, NME9, KCNQ4, RNF40, PLPPR3, PDLIM5, HCN2, RHOBTB1, ENPP5, ROS1, FAM193A, RXYLT1, FOXA3, COL21A1, CASD1, GTF2E2, CEP83, ARHGEF16, PKP4, UNC13B, CMYA5, GRIK1, ADAMTS7, TMED9, DIAPH2, LFNG, FOLR1, ZBTB24, ARHGAP40, SLC39A11, RFTN1, EFCC1, SHKBP1, JADE3, STAG2, P2RX4, ALK, MUC16, KHDRBS2, CNTLN, RAB31, ADAMTS20, SLC25A3, FAT1, LINGO2, FASTKD1, PARD3, HTR1B, ANKRD40, COL24A1, OR13C2, GLRA3, H1-7, IREB2, TLR7, RDM1, CELSR3, WDR93, SLC25A16, SCN5A, CTNNAL1, ITPKC, EXOC1, GBF1, PLEKHA7, ZMYM3, SLIT3, ZNF140, PDE3A, AADACL2, PCDHA6, SCN3A, CFAP44, TREH, NOPCHAP1, PDZD7, SPTBN2, DMXL2, TRRAP, CNGA4, TG, STK39, DYNC2H1, EYA3, CCDC14, DCTN1, HNF4G, FAM219A, LRBA, PSMG1, DCHS2, MARCHF3, CLEC4M, SELENOO, SLC17A1, CDKAL1, TOPBP1, NCLN, IQSEC3, LATS2, RNPEP, PTK2, MT-ND5, RASSF4, LRP2, SSX5, FBXL5, PABIR3, SF3A2, TLN1, MT-CO3, C10orf71, WDR72, CDH17, FAM110A, TIPE2, PLEK2, OSCP1, SKI, IGFN1, BTK, GNPAT, FMNL3, ZNF699, LTBR, CHRNA9, TAF1B, DEPDC1B, MMP17, SLC27A2, IL15, FMN2, ZBP1, ZNF445, ZBTB2, GATAD2B, ASAP2, UTP20, CACNA1S, SMARCD1, MUC19, BPTF, HDDC3, CDS2, POLG, DPP10, TMEM214, IL16, WDR25, PYGB, CLCA2, PARP2, INTS4, TAS1R1, CAMSAP2

Column: 13059_2025_3667_MOESM1_ESM.xlsx-Overlap_with_cancer_gene_census-Bold_if_mutation_fusion_described_to_be_oncogenic_or_Likely_oncogenic_in_oncoKB; 13059_2025_3667_MOESM1_ESM.xlsx-Overlap_between_lines-Unnamed_4
Genes (238): SFMBT2, MAP10, KMT2C, BOLL, VCAN, KLF5, OR6N2, WDR17, MYH6, OR6B2, COL6A6, ARFGEF1, OPRL1, FSD2, CDC42BPB, NAE1, APC, ZNF101, HLA-DQB2, ZFP36L2, CCDC172, PIK3CA, KCNA7, CFAP70, TOB1, HOXD10, GHR, RNFT2, DNAAF2, TDP1, HUWE1, KIAA1549L, TP63, SIX1, LENG8, CFAP57, ELAPOR2, IRX4, GPR88, AHCYL1, H2BC26, PACRG, SDK1, KIAA1586, KLF4, DLD, PCSK4, TFCP2, ITGBL1, WDR76, JPH3, ZFP14, DNAH5, MCM7, CDH12, ANKRD44, FBXO40, NOS3, SLC34A1, TMEM8B, ATP1B2, MX1, CYP11A1, NEFM, IGFN1, SACS, TASL, H3C4, TMEM81, FYB2, MUC4, DZIP1L, TNFRSF10A, PROM2, TDRD15, SLC26A4, MAGEB3, NKD2, USP42, ANKRD34C, SOX18, OR4A16, CHD6, GTPBP4, PKLR, DDIAS, PTCHD4, NEB, ARMCX2, DMGDH, PDZD2, ENPP6, VPS53, PCDH10, HSD17B12, HEPHL1, MST1R, BRAF, BLTP3A, FAM133A, FSTL4, SLC47A2, NOBOX, ASTN1, IRS2, CCDC120, BRSK2, LILRB3, ZNF407, FASTKD5, FOXP3, USH2A, TKTL2, CACTIN, DCAF7, CCDC117, NHS, GLB1L, MINDY3, CD36, ALKBH8, ACAN, PXK, FYCO1, NPC1L1, SKIC2, PCDHA7, LRRC4C, SFTPB, PDE1B, CBX6, TRIM24, CRYBG3, HS3ST3A1, FRAS1, GC, ASIC4, CHUK, SOWAHA, RNF212, NCKAP5, CALN1, PGAP4, C19orf18, GLOD5, RASGRP4, MAP7D2, DMD, TTN, ZNF282, HSPA9, ZNF257, CRIPTO3, CA11, EPHA8, TLL1, GATAD1, LURAP1L, SPEG, MUC16, LRIT2, FOXN4, TGM6, ADGRL3, ZNF763, BMP3, ZNF433, AGBL1, DRC11, TP53, SANBR, GPR158, MAML3, MAP7D1, ALX1, ETV6, GGT7, SPG11, CEBPA, FGF4, POLQ, ARHGEF6, MT-ND5, APOA4, UFC1, ZNF253, IFIH1, POU2AF1, CDKL5, CRB2, KCNJ9, IGSF9, MALSU1, WDR87, SIN3A, C1orf87, FAM181A, CYB5R4, WRN, ITSN1, FOXC2, ZNF317, SMAD4, VDAC1, KCNQ2, PRAMEF12, CZIB, OR9Q1, GJA10, MEF2C, WFDC6, UTP20, BFSP2, ITIH3, RHO, AUTS2, E2F1, MUC5AC, ATG2A, LAPTM4B, OR4C45, CDC23, CDH10, PTPRM, PGM2, SPEN, DNAH2, RERGL, SERPINA7, MYO1E, CHST3, CD200R1, PPFIA2, SYPL1, CHD9, KCNN3, SPON2, HAO1

Column: 13059_2025_3667_MOESM1_ESM.xlsx-Overlap_with_cancer_gene_census-Unnamed_8; 13059_2025_3667_MOESM1_ESM.xlsx-Overlap_between_lines-Unnamed_8
Genes (112): KRAS, TSC22D4, PRSS12, GPR101, LRP1B, LCN2, BMP4, UNC93B1, HID1, CAPRIN1, USP8, UQCRC2, LTBP1, KDM4A, WNK3, DGKI, ZSCAN29, FKBP6, PTPN4, KLK8, CCKBR, NCEH1, SLC1A3, C2, TET3, PALM2AKAP2, TBC1D21, GDF7, SLC26A9, MUC4, ZNF566, DNM3, COBLL1, PLA2G7, THBS2, MFSD6, MZT1, WDTC1, ADAMTS19, POF1B, MGAM, UNC79, HLA-DRB1, ENPP3, GORASP2, PTPRZ1, PLD1, TMEM271, AQP1, ARL13B, RBM12, HTR7, VPS25, ADAP1, MUC19, BDP1, SYNPO2, PCDH15, AMY2B, ECT2, ERCC3, KRT24, TAS2R30, DUSP8, NARF, NCAM1, GSTA5, WASHC4, BOD1L1, ATG2B, RIMS2, FKBP5, USP42, EN2, POGZ, E2F7, QRICH2, RALGDS, NIM1K, DPP3, KRTAP9-6, MUC21, ZBTB12, OR8G1, EIF4E1B, SPAG4, FOXD1, MUC3A, MT-CYB, OR56A4, ZNF417, PCSK4, MT-ND6, MUC5B, ZFR, TP53, DGKH, SLC9C2, SCN2A, ADGRV1, SATB1, KIFAP3, MTCL1, TGM5, ZNF717, RBBP6, RESF1, GFOD1, FGL2, ANKRD12, CACNA2D1, SCN9A

Column: 13059_2025_3667_MOESM1_ESM.xlsx-Overlap_with_cancer_gene_census-Unnamed_12; 13059_2025_3667_MOESM1_ESM.xlsx-Overlap_between_lines-Unnamed_12
Genes (191): SPATC1L, SP8, ATP2B2, GPR148, CEP350, SYN1, IGSF1, DICER1, ANKS3, ARHGEF40, MUC6, SFXN4, FBXL17, TNNT1, PDHA2, PIGV, ABCC8, AHCYL1, MUC19, ALPK2, SLITRK3, GPC6, ANKS6, TAS2R9, GCLC, SYT9, MYH7B, YTHDC2, CBLIF, RAP1GDS1, ZFHX3, ABLIM3, SHANK1, CCDC50, ARHGAP28, RNASE13, GOLIM4, ACTRT1, KCNA4, ZNF84, ZGRF1, CDKN2A, RBM10, ATF7IP, PDC, SGIP1, DNHD1, TECTB, PFN4, SLC36A1, PABPC4L, MACF1, PRDM6, PIGX, DCLK3, MUC12, NEDD1, PRRC2C, BTD, H3-4, SLC26A4, EME2, FHL2, CTTN, PIK3CA, CASQ2, MYO7B, XAB2, DLX3, RASSF9, BORCS6, LRAT, FIRRM, SLC47A1, EGFR, POU6F2, DACH2, PROX2, GUCY1A1, OTOG, SMG1, AKAP11, PHF20L1, TRIM72, PCDHA2, HLA-C, DHX29, DMKN, REM2, LRP1B, TPSG1, ABCD4, PLA2G7, PRKN, INPP5B, TTC21A, FMN2, PIKFYVE, TRDMT1, IGF1R, HOXB9, DYNC2H1, CRYBA4, PLK5, GOLGA6L2, MARK1, LONRF2, SERINC3, TAF1B, DNAH3, TAS2R19, MUC16, MUC4, GBA1, C3orf22, THAP9, POLR2B, FXN, OR2AT4, GALNT14, MASTL, TP53, TGM7, OR51L1, CD101, QSOX2, KRTAP5-4, OR5D13, LCT, TMX3, ENTPD7, SPRED3, PIERCE1, GFRAL, ADAM29, UCN3, CCDC80, COX10, CPNE4, DNAJC13, OR4C11, FER1L5, NTPCR, NAALAD2, OR10Q1, DTNBP1, TRPS1, CXCL9, DACT2, GLMN, TCAF1, GLI1, S100A16, GAD1, CLDN16, KIF20A, IGF2BP3, CR1L, ANKRD36B, MYBL1, MDGA2, DSPP, PDILT, ZNF836, SLC39A12, OR13G1, ABCB11, ZNF98, TOGARAM1, DPYSL3, APC, JCAD, MUC3A, GABBR1, TLN2, ZFHX4, FBXO41, OR4A16, PCDH15, IPO13, CASC3, KAT6B, ATP4B, CPXM2, MAGEC1, STAT2, IL33R, ARFGEF3, TENT2, ESRP1, LEO1

Column: 13059_2025_3667_MOESM1_ESM.xlsx-Overlap_with_cancer_gene_census-Unnamed_16; 13059_2025_3667_MOESM1_ESM.xlsx-Overlap_between_lines-OVERLAP_BETWEEN_R175H_LINES_highlighted_present_in_more_than_one_cell_line
Genes (188): CDKN2A, TENM4, LSAMP, SLITRK6, DYTN, ANK2, PARP9, MAGI3, RNF152, FGF6, LRIG1, MAB21L2, PIGU, RECQL4, BTBD17, FLNA, GDF11, ADAMTS2, PTPN22, RNF44, TPTE, MKRN3, TMEM222, CLEC4A, ZNF672, HOXD3, TBX2, OR12D1, GLI3, CNTNAP4, UGT2B28, AP3B1, WWP1, TTN, PABPC3, DCDC2B, OBSCN, SHOX, SPMIP4, MT-ND5, CEP120, CARD11, VAV3, PMEPA1, MYH13, ADCY1, NEFH, MUC4, MACF1, IL36B, CASR, ZNF284, HEATR5B, TENM2, MT-ND3, WNT8A, PHC3, NSMAF, EEA1, TMCC2, CITED1, GPR141, CCNB3, FADS2, C3orf62, PPIG, ZNF485, PCDH10, SP8, OR10J4, USP35, PRDM4, SLC5A1, IVL, LAMA2, PSMD5, ABCA12, CSNK2A2IP, TRIM49B, ANKRD17, TIAM2, VRK1, HGSNAT, ERICH2, IQCM, CES4A, HNRNPU, ATP2C1, MYH4, ASTE1, SMC5, PDIA6, NAB1, RGSL1, SLC2A4RG, XPO7, FBXO9, ANKRD24, CDK2, HAAO, SPTA1, HNRNPUL1, SCAMP5, CFAP54, RTBDN, PRAMEF20, AMOTL2, FNIP1, H3-5, TIMP4, DHTKD1, MT-ND6, FAM133A, KIAA0408, OR4C6, MUC6, IQSEC2, IGFN1, MUC22, C1QTNF12, JCAD, HCN1, CRISP3, TPK1, TP53, FBXO44, DIAPH2, HPS3, NEDD4, GRIP2, NOX5, GCN1, RERE, ZNF74, FOXA3, ATRNL1, PTPRT, KCNQ3, MAN1A2, PROZ, SSTR5, GLG1, PTGS2, ZNF208, ENAM, STK35, ADAMTS19, SLCO2A1, KY, PTN, ROBO1, ASTN1, HTR1F, SHANK1, MUC3A, SNX17, ELMO1, PPM1N, COL22A1, PASD1, A4GNT, PREX2, CLEC4E, ZFAND5, NOP9, SDK2, SYNE2, ZNF680, CAMKK1, HERPUD1, DNAH11, PLXNA4, TET2, ROBO2, HIVEP3, BRINP3, DDOST, OLFM3, IL1RAPL2, HFE, SRRM2, DCC, KCNA6, GPR101, MAGEL2, ORM1, BTBD8, SMARCA5

Column: 13059_2025_3667_MOESM1_ESM.xlsx-Overlap_with_cancer_gene_census-Unnamed_20; 13059_2025_3667_MOESM1_ESM.xlsx-Overlap_between_lines-Unnamed_20
Genes (195): ADGRV1, OR5C1, CENPL, CDT1, ZFP92, ODC1, CFAP97D2, ICAM5, CEP350, OR6K6, PLA2G4E, ATAD3A, DNAH17, VLDLR, TENM4, MPDZ, UGGT2, SELE, MEIS2, LAMA4, TP53, ZXDC, PCDHA1, ZNF236, PCNX4, PRPF31, C1orf174, KCNH6, PODN, RPAP3, CHRNG, MARCHF7, SP9, FAM184B, MEIG1, ATP2B1, LAMA2, NUDT13, CP, GPC1, GOLPH3L, TPTE, ARMC9, TRPM7, RDH12, CLIP1, IQGAP1, GMPS, XIRP2, ALG1, C5orf22, ACCSL, MT-ND1, MYO19, SLC26A2, FGL1, SDHA, SNX8, TRIM77, CXXC1, CROCC, MAP4K4, CYP2D7, CLPTM1L, MT-ND5, MAST1, KMT2D, GP1BA, SFMBT1, PLEKHM3, ZNF276, FSIP2, HLA-DRB1, PCDHA10, KIN, SPMIP4, RYR3, SP8, DHX8, ZFP36L2, KRAS, LETMD1, SLC18A2, C12orf42, SLC8A2, LILRB4, BBX, MYOC, TENT5D, TTC39C, VPS26B, CYP2E1, TRAPPC11, PROM2, ZFAT, ITGA9, FOXN2, FAM174A, IQUB, CYP4F2, CRYZL2P-SEC16B, RB1, TEP1, ZMYM2, PKHD1L1, NFKBIZ, FBXW7, ASPG, SLC27A4, KIF4B, WDR18, HLA-B, GLI2, FGD2, BMS1, GAK, KIAA0825, FMR1, MIS18BP1, ECE1, TCHH, ADCK2, GIN1, RPA2, CCDC24, DNAJA3, MT-ND3, POLR3E, GOLGA6L2, MAP1A, KRT8, POGZ, ZNF792, MAP2K2, SRCAP, SIKE1, HIPK3, H2AC16, CRNN, RRP1B, FGF23, ST18, TTN, CDK18, ZCCHC8, HEPACAM2, MUC3A, XDH, SPDL1, PLXNA1, QKI, DNAH5, MAN2A1, EHD1, PRKAR2B, CA5B, GRK5, NPAS2, TTC7A, DRD5, TLR5, SLC38A7, OR1E2, RPN1, IL27RA, SLC66A3, PXDN, SMYD3, CYP24A1, NOD2, ACBD3, GCKR, TRPC4, OR2M2, ASTN2, C6, TRPM8, UGDH, MGAT3, SETD2, DOCK9, NAP1L2, SLC30A7, DUOX1, L1CAM, TDRP, MYLK3, PTPRF, TRAP1, ZNF493, PAPLN, HELB, PRXL2B, MED1, EXOC6

Column: 13059_2025_3667_MOESM1_ESM.xlsx-Overlap_with_cancer_gene_census-Unnamed_25
Genes (750): BRD4, SS18, FAT3, ANK1, NUP214, MLH1, RRAS2, USP6, PPP2R1A, BCL2, TMSB4X, SND1, EPAS1, KLF4, ERBB2, TLX3, PICALM, PHF6, NRG1, SMARCE1, SLC34A2, SYK, PIK3CB, LZTR1, MYH9, APOBEC3B, CASP3, ITGAV, PRKACA, SNX29, TPR, BCL3, KEAP1, NFE2L2, FANCD2, KRAS, DEK, BTG2, FKBP9, CACNA1D, SIRPA, PTPRT, EZH2, TCF12, PAX7, BCLAF1, BARD1, DICER1, PLEC, FAM135B, ELK4, FBXW7, SUZ12, COL2A1, CYLD, PIK3R1, NTRK2, PRF1, NUTM2B, CDH17, TCF7L2, PCBP1, SGK1, HEY1, RABEP1, ROBO2, KAT6B, PATZ1, CCR4, RPL5, SUB1, NDRG1, DNM2, NF1, CD28, MYD88, MYO5A, RHOA, MEN1, ARHGAP5, KDM6A, FGFR2, TCF3, BRCA1, RET, MLLT6, PSIP1, BCL6, B2M, POT1, THRAP3, SETBP1, IKBKB, CDC73, NKX2-1, CCR7, NUMA1, CDKN2A, SIX1, BTG1, NSD3, SRC, IRS4, XPA, HLA-A, LEF1, TNRC18, CHIC2, WNK2, NR2F2, FCRL4, TNFRSF14, HMGA1, GTF2I, PTPN6, TPM3, SPECC1, CUX1, NCKIPSD, GPHN, NFKB2, FLNA, IGK, CNBP, AKT3, PIK3CA, LHFPL6, TSHR, CPEB3, BCL9, FADD, CBFB, NAB2, FUS, MAML2, PCM1, MTOR, KIF5B, TFG, POU5F1, TSC1, HSP90AB1, AR, IL2, FGFR3, AKT2, RAP1B, RALGDS, MUC4, BRCA2, SLC45A3, CDH11, CD79A, FAT1, TSC2, SDHC, MN1, SF3B1, KMT2A, ROS1, RANBP2, GAS7, MITF, NR4A3, ABI1, BRD3, ISX, RMI2, EPS15, SETD2, TFEB, NSD1, MAFB, POLD1, STAG2, CHEK2, KDM5C, CDKN2C, IKZF3, BCR, SFRP4, MLLT10, SDHA, SS18L1, PRDM2, IGH, GOPC, USP8, MACC1, CIITA, ATP1A1, MALT1, HGF, FANCC, N4BP2, PLAG1, CRNKL1, TFE3, RAD21, BAZ1A, CSF3R, PRKCB, NFATC2, NCOR2, SRSF3, FANCF, CEP89, CD74, FOXO1, FGFR4, CEBPA, DROSHA, PWWP2A, CREBBP, FLI1, RAP1GDS1, CDH1, RHOH, COL3A1, STIL, GRM3, PRKAR1A, EGFR, KCNJ5, WRN, QKI, EWSR1, ATM, BCL7A, GNA11, RFWD3, AFF1, GNAS, GPC5, FOXR1, TERT, FCGR2B, U2AF1, ETV4, HOOK3, LATS1, HLF, HOXC11, DAXX, PRRX1, NFKBIE, ETNK1, SMC1A, SEPTIN6, CARD11, EIF3E, ELF3, PPP6C, ESR1, HMGA2, H4C9, TBX3, HOXD13, SMARCB1, TMPRSS2, LIFR, H3-3A, SEPTIN5, FUBP1, CNBD1, RNF43, CDK12, CBL, KDM5A, GPC3, SDC4, CARS1, CCND2, SSX4, RUNX1T1, OLIG2, STAT3, ERBB3, DCC, PABPC1, CLTCL1, AKT1, WIF1, SMARCD1, TRD, CAMTA1, NUTM1, GSK3B, XPO1, MUC16, SMAD2, IGF2BP2, MECOM, CLIP1, KLK2, CASP9, MLLT11, ATF1, FHIT, PTK6, STRN, TRIP11, ASPM, NBEA, JAK2, SMARCA4, FLT4, ALK, SMO, HERPUD1, IRF4, GNAQ, ATP2B3, PIK3R3, HOXA11, CDX2, IDH1, FAT4, RAC1, BCORL1, TNFAIP3, COL1A1, CNOT3, CREB3L1, POLQ, SOX2, PRDM16, FANCG, HOXA13, SPEN, PIK3R2, JUN, ARHGAP35, ZNF429, CALR, SH3GL1, FNBP1, GLI1, YAP1, TCL1A, PAX3, PDCD1LG2, A1CF, PLCG1, PTEN, CTNND1, PRCC, CTNNA2, SDHD, NPM1, EPHA3, TNFRSF17, SOCS1, MET, CYSLTR2, MAP3K13, APC, CHCHD7, P2RY8, RPN1, CRTC3, DDR2, ASXL1, BLM, TOP1, FANCA, TBL1XR1, MAF, LCP1, RECQL4, STAG1, KIT, FAM47C, CCDC6, USP9X, PER1, BCL9L, BCL11B, DNAJB1, SUFU, TFRC, PTPRC, CLTC, DDX3X, ARHGEF10, ETV1, FOXO3, CUL3, LEPROTL1, SET, RAD17, CXCR4, CBLB, CD79B, NUP98, CDH10, MYC, CCND1, MAPK1, PIM1, EPHA7, DNMT3A, CSMD3, ECT2L, LYN, BCL2L12, EIF4A2, JAZF1, SSX1, CNTRL, MPL, PDGFRB, CYP2C8, NBN, SIX2, FAS, CCND3, SPOP, MSH6, KAT7, SSX2, EXT2, NSD2, CCNE1, TAL2, KNL1, RPL10, CCNB1IP1, NONO, EP300, PML, CDK6, TAL1, TRIM33, PRKD1, TNC, LRIG3, CREB3L2, LASP1, MAP3K1, ZNF479, ZMYM3, NF2, CDKN1A, RBM10, PTCH1, ELN, ERCC2, PDGFRA, TRAF7, RB1, AXIN1, NTHL1, GMPS, FEV, RSPO2, HSP90AA1, ABL1, ABL2, GATA1, PTPRB, LRP1B, RUNX1, ARNT, TPM4, TP53, VAV1, BCL10, KNSTRN, SALL4, MED12, FES, SDHAF2, FIP1L1, MUTYH, BMPR1A, RPL22, RGPD3, MUC1, FLT3, PTPN13, ELF4, CREB1, RBM15, DGCR8, ERG, BAP1, LARP4B, UBR5, TET1, NCOA2, TFPT, PRDM1, NCOA4, ATR, WAS, COX6C, CBLC, RARA, NOTCH1, POLE, KLF6, FGFR1, AFDN, ZNF331, TAF15, ETV6, H3-3B, ARAF, SKI, CBFA2T3, GRIN2A, SETDB1, STK11, BUB1B, FEN1, CHD4, ZCCHC8, MUC6, ASPSCR1, KDR, FOXP1, GOLPH3, FH, SBDS, ZBTB16, MYOD1, IGL, ACVR1B, HNRNPA2B1, PPARG, CIC, PBX1, CRTC1, SRSF2, LSM14A, PBRM1, HOXC13, AKAP9, CTNNB1, MGMT, TRA, TLX1, PDGFB, MSN, MB21D2, FBXO11, VHL, POLR2A, EBF1, MTCP1, KIAA1549, NUTM2D, ID3, CD274, SFPQ, NACA, ACSL6, CHD2, TRRAP, PAFAH1B2, SOX21, CTNNA1, ETV5, RXRA, MAX, BIRC6, ACVR1, SDHB, RSPO3, MLF1, IL21R, WWTR1, HIF1A, ARID1B, POLG, MNX1, HNF1A, TP63, CCNC, IKZF1, TRB, ACKR3, ASXL2, TCEA1, CNTNAP2, KAT6A, ARHGAP26, BMP5, BRAF, DDIT3, PHOX2B, HIP1, DDX10, HRAS, PIERCE2, CLP1, BAX, SH2B3, NTRK1, HOXD11, RAD50, ACSL3, MAP2K4, LMO1, LCK, AMER1, STAT5B, FANCE, MDM2, CTNND2, ZMYM2, EED, RGS7, RAD51B, NOTCH2, MYH11, XPC, DDB2, SETD1B, CASP8, SEPTIN9, KMT2C, BRIP1, BCOR, ARHGEF12, NRAS, SHTN1, ERCC3, CHST11, ATRX, RAD51C, USP44, JAK1, ZNRF3, FAM131B, ERBB4, ACVR2A, FBLN2, AFF3, BTK, MLLT3, MAP2K1, ARID1A, ZNF384, HOXA9, ARID2, PMS1, CRLF2, AXIN2, POU2AF1, TGFBR2, FLCN, LPP, IL7R, GATA3, PDE4DIP, CDK4, LMO2, AFF4, ZEB1, WT1, ERC1, KDSR, KMT2D, BIRC3, ZFHX3, ZRSR2, PMS2, NCOA1, NCOR1, OMD, EXT1, SMAD3, ATIC, EIF1AX, MYCN, CEP43, MYB, FOXA1, CSF1R, CTCF, MYCL, PPFIBP1, CANT1, DCAF12L2, H3C2, SRGAP3, GATA2, LMNA, TEC, WDCP, PRPF40B, PREX2, PALB2, MAP2K2, NIN, NTRK3, ELL, MSI2, NT5C2, RAF1, SMAD4, EML4, STAT6, S100A7, TMEM127, TRIM24, JAK3, ZNF521, NFIB, DDX6, FOXL2, IL6ST, PPM1D, PAX8, PTPRD, PAX5, MRTFA, CDKN1B, MSH2, ERCC4, ERCC5, RNF213, FSTL3, ALDH2, PTPRK, FOXO4, LATS2, KTN1, REL, MDM4, PTPN11, IDH2, BCL11A, ITK, YWHAE, LYL1, ARHGEF10L, SOS1, TRIM27, TENT5C, VTI1A, MLLT1, EZR, DDX5, CD209, TET2, GOLGA5, DCTN1

Column: 13059_2025_3667_MOESM3_ESM.xlsx-A431-Infection_of_A431_cancer_line_with_TP53-R273H-correcting_lentivirus_all_differentially_expressed_genes_p_0_05_fc_2
Genes (10): BTG2, MDM2, RRM2B, LY6D, TRIM22, TRIML2, BBC3, GDF15, CDKN1A, TNFSF9

Column: 13059_2025_3667_MOESM3_ESM.xlsx-A431-Unnamed_4
Genes (51): MUC16, PIDD1, INPP5D, GALNT5, AEN, GJB4, C3, FDXR, ZFPM1, TRIML2, CYSRT1, FGD3, LY6D, DDB2, GASK1B, SYTL1, RPS27L, PCDH1, AHNAK2, PTPRU, GRHL3, EFNB1, KRT15, SESN1, PLK2, ZNF385A, BAX, MDM2, GDF15, TNFSF15, RRM2B, SLC1A3, ZMAT3, ATF3, ARNT2, BTG2, CDKN1A, KIAA1217, ALOX5, PGPEP1, TRIM22, PHLDA3, TNFSF9, NECTIN4, SOWAHB, ADAMTS7, SEMA3B, BBC3, NOTCH1, LRP1, NINJ1

Column: 13059_2025_3667_MOESM3_ESM.xlsx-A431-Unnamed_8; 13059_2025_3667_MOESM4_ESM.xlsx-ESO51_vs_R273H_UP-Unnamed_1
Genes (179): PRKX, TRIM22, FRMD4A, EFNB1, PSCA, TRPV6, GPR39, TNFSF15, GPR78, KLHDC7B, CEACAM1, INPP5D, DSG3, DUSP4, MYH16, TRANK1, ADAMTS7, ACER2, LY6D, SESN1, NINJ1, GALNT5, CLDN1, MUC19, HDAC9, TRIML2, DENND2D, NOTCH1, TGFB2, HSPA4L, RRAD, CCDC80, HRNR, PLXNA2, CD82, PI4K2A, FXYD3, ALPG, CLCA2, GDF15, PTPRU, BCL2L1, GAL3ST4, INKA2, CDKN1A, HEG1, PLB1, P3H2, ATF3, PRDM1, APOBEC3H, FAT1, PLAT, ZNF488, SIRPB2, ACTA2, PLK3, DDB2, OLR1, DKK1, ABCA1, CHD9NB, F2R, PIDD1, XDH, COL17A1, ALPP, FBXL16, NTPCR, NWD1, NATD1, AVPI1, CYGB, BTG2, PTCHD4, LAPTM5, ADA, KIAA1217, TGFA, TNC, ZNF219, STK17A, BAX, PHLDA3, MCC, TNFSF9, BLOC1S2, DRAM1, TRIAP1, SEMA3B, ZNF561, CPA4, MIER3, POLH, CST6, C22orf23, MICALL1, STEAP3, STOM, MUC16, RPS27L, PGPEP1, BBC3, CLSTN2, CES2, PLK2, SNAI2, ZMAT3, TNFAIP2, PLIN4, SEMA3C, RNF144B, AEN, SLC1A3, SPOCK2, NECTIN1, LYNX1, FHL2, MMP13, FRMPD2, SOWAHB, TIGAR, ALDH3A1, RASAL2, KDM6A, CALML3, DNAI3, F8, COL27A1, FGD3, CYSRT1, ID3, ABCA12, GLUL, SCRIB, LRP1, CHST6, XPC, GASK1B, DAPK1, ALOX5, OSBPL3, TNFRSF10B, SLC12A4, TP53INP1, DIO2, AOPEP, NANOS1, GADD45A, SESN2, FAS, EPHA2, FDXR, PPM1D, UPK2, RRM2B, KITLG, FLG, ITGAM, AKR1B15, ZNF79, ELAPOR1, HES2, ASTN2, TLR5, CYP3A5, TNFRSF14, MDM2, LCE1E, CYFIP2, C3, TM7SF3, PLCD3, ASCC3, CHI3L2, GGT6, ANK1, ANKRD2, TRIM55

Column: 13059_2025_3667_MOESM3_ESM.xlsx-A431-Unnamed_9; 13059_2025_3667_MOESM4_ESM.xlsx-ESO51_vs_R273H_DOWN-Unnamed_1
Genes (111): FOXM1, INSIG1, CA9, SPAG5, DSN1, RUMY3, PRR15L, TOP2A, ESCO2, CEP55, PBK, E2F1, KIF4A, CDKN3, SPC24, CDC20, HEY1, CENPW, POC1A, ARHGEF39, MAD2L1, CENPF, PRR11, NES, NCAPH, E2F2, KIF2C, CDCA8, RAD51AP1, TTK, CIT, CENPA, ASF1B, CDCA3, CDC25C, ARHGAP11A, CCNB2, HMMR, RGS9, SPDL1, GTSE1, CENPK, ANLN, NUF2, MYBL2, PARPBP, AURKB, CALHM3, PHF19, KIF11, CDKN2C, NEK2, H2AX, ACBD7, HMGB2, ASPM, KIFC1, PLK1, DLGAP5, IFITM1, CCNB1, CPAP, ORC1, CKS2, CENPU, PLK4, STMN1, IQGAP3, BIRC5, ZGRF1, ERCC6L, GGH, KIF20A, PCLAF, BUB1B, C1QL1, ADAM11, EBP, GAS2L3, DEPDC1, HMGB3, PTTG1, SGO2, PIF1, CDCA5, CKS1B, KIF22, FAM171A2, BUB1, CKAP2L, CDT1, HJURP, DSCC1, NEIL3, KIF18B, CENPM, CCNA2, APOBEC3B, MXD3, AURKA, CDCA2, PIMREG, CENPE, TROAP, SHCBP1, CTSV, DEPDC1B, SACK1D, CDK1, ZNF367, KIF14

Column: 13059_2025_3667_MOESM3_ESM.xlsx-HT-29-Unnamed_4
Genes (44): PLTP, PTCHD4, TNFRSF10C, TRIM22, ABCA12, PRDM1, BTG2, PHLDA3, RRM2B, TP53I3, ADAMTS7, SESN1, PTPRE, KLHDC7A, FRMPD2, TMEM229B, PLK3, ZNF79, BBC3, TIGAR, SESN2, ACTA2, IKBIP, FAS, TNFSF9, CYFIP2, MDM2, GADD45A, LY6D, GDF15, RPS27L, IGFL2, ACER2, LAPTM5, FDXR, TNFSF15, SPATA18, DRAM1, MICALL1, CDKN1A, ZMAT3, DDB2, TP53INP1, EDA2R

Column: 13059_2025_3667_MOESM3_ESM.xlsx-HT-29-Unnamed_8; 13059_2025_3667_MOESM4_ESM.xlsx-ESO51_vs_R273H_UP-Unnamed_2
Genes (208): WHRN, ASCC3, SESN2, RRM2B, ACTA2, SESN1, GASK1B, SMIM5, ATP6V0C, FBXO44, MICALL1, CHD9NB, BAAT, FDXR, GDF15, ZNF185, GLS2, TNFSF15, SERPINE2, GPR87, TNFRSF10C, DSC3, NPC1L1, ALDH3A1, GAS6, HES2, INPP5D, BLOC1S2, BBC3, AHNAK2, ARL4C, BLNK, RASAL1, PTGES, NINJ1, PLCD3, SPATA18, TAP1, SEMA3B, PGM5, LOXL4, RHOD, EPPK1, SLC12A4, RPS27L, FAXDC2, HHAT, PIDD1, LY6D, KIF26B, CELSR2, KLHL30, ZNF219, ANKRD29, ACER2, CYSRT1, ADGRB2, CHST4, PROCR, TNFSF9, SULF2, LRATD1, PRDM1, GADD45A, FOSL1, SLC44A5, TMEM68, CXCR2, FRMPD2, ABCA12, DTX1, PGF, ABCC2, SDCBP2, USP2, SUGCT, BTG2, CYFIP2, PLXNB3, WNT10A, ADGRF5, HSPA4L, MSX2, TMEM86A, CYP4F3, LCN15, SERPINE1, DGKA, CAVIN2, CALD1, DRAM1, BCL2L1, PROX1, N4BP2L1, SERPINF1, ORAI3, TMEM40, BAX, ZNF423, GABRP, MUC19, PRKX, PROM2, APOD, OSBPL3, PTAFR, SRGAP3, PTPRU, LCE1E, PTP4A1, CCDC60, ANXA6, IER5L, F8, PADI3, ABTB3, ZNF79, DYNLT4, FBXO22, COL5A1, PHLDA3, VGLL1, TIGAR, SLC4A3, RIMS4, CES2, ZNF337, CDKN1A, PPM1D, ZMAT3, NLRP1, EDN2, PTPRE, TRIM29, TNFRSF10D, LCE1B, SYTL1, ALOX5, ISCU, DDB2, TP53I3, LAPTM5, COL17A1, MDM2, TRIAP1, PLK3, TRIM22, IGFL2, PLA2G2F, KLHDC7A, EDA2R, GPC1, TP53INP1, PTCHD4, LACC1, APOBEC3C, C22orf23, KANK3, TMEM229B, CYP4F2, LAMA3, CEL, PLTP, FAS, CARNS1, GRIN2C, FOXJ1, KRT15, VSIG10L, AXL, RASGRF1, ZNF385A, APLP1, TPO, DQX1, MMP14, DNAI3, GRHL3, MAPK11, INKA2, AEN, ASTN2, DCP1B, CYGB, RNASE7, ADAMTS7, TNFRSF10B, FLG, TM7SF3, GGT6, STEAP3, SLC4A11, SMIM10L2A, LCAT, ALDH1A3, RGCC, CPM, OSR1, PSTPIP2, SCEL, CHADL, SERPINB5, VWCE, LIF, IKBIP, POLH, IER5, CROT

Column: 13059_2025_3667_MOESM3_ESM.xlsx-PANC-1-Unnamed_1
Genes (992): MOSPD1, ANAPC1, TMBIM4, CMTM4, MARCHF8, ARL5A, ATR, ZYG11B, CACNA1D, ERMAP, PIK3IP1, RAI1, APC2, TLN1, MUC16, PAPLN, MEGF8, NBEA, CDK19, LIMS2, EIF3A, NEBL, WNK1, SLC25A29, ADGRG2, ABCC1, TLE4, C1QL3, GUCY1A2, CDH3, RTN4RL1, TRRAP, MICAL2, SAMD12, GTF2IRD1, FAT1, THSD1, CDC14B, KRT80, KANK2, CERS4, TEAD1, COL26A1, TGOLN2, SCART1, DAGLA, ZNF609, BPTF, MAGI1, FRRS1L, LIMA1, IQSEC2, RHOBTB3, TTC28, WASHC2A, VSTM2L, TET2, ANTXR1, NDST1, PLA2R1, MAP3K12, AFF3, VTN, HHAT, SUSD5, SEC16A, IDH1, GPR155, PLCD4, ITGB2, SLC43A3, CDK15, RALGPS1, TM7SF2, SNED1, SKAP2, TP53I11, SLC16A2, CFAP97, DCAF7, CCM2L, DLC1, PPM1H, WNT6, PTGS1, SMG6, MET, CREG1, GCN1, KCNAB2, MTOR, GARNL3, CYB5R5, NUPR1, GRID1, SHPRH, DRD2, FFAR4, ANKRD52, SLC44A4, INAVA, PINK1, RHOB, SPTBN2, EGR1, ATM, NALF2, SRCAP, IQSEC1, C1orf115, RERE, GON4L, ZNF25, ANKRD61, CYP27C1, PADI2, PRRC2C, EPHB4, TUFT1, PALLD, TMEM131L, TNFAIP2, FOXA1, PKD2, SMIM10L2B, ESRP1, TIMP2, MAP3K9, IBTK, SLC12A9, ARHGAP23, CHD7, RASD2, SHC2, FRMD3, RHOU, RAB39B, RNF213, SH3BP5, CLIP2, HECW2, SDCBP2, SEMA3E, RBL2, LGR4, TJP3, CUEDC1, ARHGEF3, GPRC5B, KIRREL1, ARNT2, MSLN, ATP11A, JUP, RAB27B, HSDL1, ADAP2, FRK, QKI, LIPA, EDIL3, OGDH, PCDHB16, SHROOM2, FAM117B, KCNK3, CMTM1, KMT2A, POLR2M, DHH, CCDC8, EPHB3, AKNA, UTRN, ANKRD28, SLC1A7, JMY, NACC2, FAM171B, RNASEH1, LFNG, NEU1, GSDME, REPS2, OSTM1, ASH1L, ZNF525, CSPG4, HS3ST6, CABLES1, FGFR2, UNC5C, ACACB, VPS8, MITF, DOP1B, SORBS1, CFAP126, CACNA1H, ACOXL, XPC, SPINT1, NIBAN1, STOX1, PATJ, NPTXR, RGPD6, SCAF8, B4GALNT3, ATP2A3, AKAP9, VPS13D, PPM1E, DLG5, SYT9, AMER1, TOM1L2, ANKRD50, ART5, ACADSB, ALDH1L2, ADGRB2, PLK2, MISP, SCNN1A, OPHN1, SHISAL1, CHD3, WDR81, TPCN1, WNK2, WWC3, UBXN2B, INHBB, EGLN2, PHIP, MED13L, TPR, ITCH, MEX3A, ABCA13, CORO2A, BMP5, USP54, PHF6, SYNPO, GLI3, MLYCD, ABLIM1, MDGA1, CLCN5, BEND7, TGM2, GRAMD2A, LLGL2, DOCK10, UBE3B, PLXNB3, NHEJ1, LIMS1, CDKL2, TWSG1, BDP1, MTCL1, CDS1, TFEB, IGSF3, STBD1, WNT10A, MDN1, RIF1, SHISA2, IMPG1, CCDC85C, UNC13D, ALX4, ORAI2, SH3BGRL2, LPP, ALPG, SETX, LOC102724200, PCDHAC2, DIABLO, HECTD1, DUSP15, PTGIS, IGDCC4, DYNC2H1, ATOH8, FLNA, MACF1, NAV1, ZNF382, FBXW8, FZD2, LPIN3, COBLL1, PDP2, ARHGEF12, KMT2C, EPB41L2, TTYH3, ESRP2, NPPC, LINGO1, ANKRD1, GLI2, SNRNP200, ZNF425, TMEM117, SPRN, TMEM192, JAKMIP3, POTEE, SLIT1, TFAP2C, SPARC, CCDC69, MYO1B, PIEZO1, PRICKLE1, KIF21B, MYO18A, PFN2, KIDINS220, SMG1, VWA2, INSR, TCF7, ATP7B, SARM1, ARHGEF6, GPD1L, UBFD1, EXOC6B, MXRA8, MYO10, SPTSSB, CREB3L1, RPS6KA2, SSPN, SPTBN1, HPS3, MGA, GRIK2, LRRK1, BACE1, NCR3LG1, MPDZ, TJP2, PEG10, USF3, BCAS1, GSE1, RALBP1, THBS1, TRAK2, FAM171A2, ST3GAL2, MAP2, RIMS3, GOLGA4, EBF4, GPR161, AHNAK, SCD, PCDHA12, CELSR1, ARHGEF9, PGM2L1, NCOR2, RAB3D, CLIP1, DENND11, EIF4A1, CHDH, ZNF793, THRA, GPR137C, ELF3, TRANK1, MATN2, POTEF, USP9X, CEP295, VPS13C, HDAC6, CDH18, AGRN, SETD2, LGR5, TINCR, MAGI3, SAMD11, USP24, SGPP1, IFIT2, THSD4, ATP1A1, TNRC18, PROC, LPIN2, ERMP1, EVI5L, SUSD2, ABHD17B, NOL4L, PPP2R2B, VASH2, RAPGEF2, CLCN4, SMARCA2, SEMA3D, RTL5, TMPRSS2, CRISPLD2, CTSO, MMP14, COL5A2, CLDN4, ERAP1, SNX30, BRPF3, MUC3A, CDH1, IGIP, KIAA0232, TFCP2L1, ARL15, TSPAN18, STN1, TMEM170B, SBK1, MYO5C, ZSCAN30, ABCC2, PIK3C2B, TMPPE, TIAM1, CSDC2, SMARCC2, CACNA1G, TRIM66, MIB1, MVB12B, KCNB1, LIFR, SNPH, MTCL2, FNBP1L, NBEAL1, CTSH, CD69, RET, KIF3C, PEAK1, RAPH1, CDC42BPB, BRCA1, ECEL1, NOP9, ASAP3, SRRM2, PDE5A, EFHD1, ZCCHC24, NXN, NXPH2, HOXC13, TRAPPC10, CDKL5, COL16A1, MAFA, KREMEN1, ABCG2, DPY19L3, NTN4, ANK1, TYRO3, OLFML2B, ARHGEF17, PCDHA4, PHLDB1, CLDN1, RIC3, MGAT5B, SSC5D, SPDEF, ESYT3, B3GALNT1, INPP4B, KAZN, ERC1, COL4A3, URB1, LYNX1, GNAZ, FAM199X, ATP10D, PRDM1, SHROOM3, ZDHHC21, NOS1AP, ALDH6A1, ZFHX2, SLFN5, ADARB1, THSD7A, DSCAML1, KRT19, ADORA1, MTARC2, SIPA1L3, PCNT, ENTPD1, CBLN2, RAB3IL1, CRYAA, NOTCH2NLB, ATP2B1, ZKSCAN1, RASA3, SREBF1, IFIT1, FSCN2, PCDHA11, EPB41, UBR4, RAB9B, KIAA1671, MBP, RANBP2, SORBS2, LPCAT3, HIP1, ATP7A, NFAT5, TET3, FSBP, SYNE2, PAK6, CAD, MYH9, KLF13, UBE4B, STOX2, SCNN1B, MSRB3, IER3IP1, TET1, ZFYVE26, BMF, EPHA10, TFRC, PLA2G12A, DDX47, SEMA3C, SEMA3F, COL21A1, ABHD3, ARHGEF26, COL12A1, RHBDL3, C2CD4C, HSPA12A, CGNL1, VPS13B, SMAD6, LTBR, ACE, CYS1, WDFY3, DTWD2, HERC2, ARHGAP5, TMEM140, RCOR1, SSTR5, ARHGAP18, KIAA1217, GPRC5C, TANC1, CRACD, HEG1, TEP1, LAMA3, USP34, ZNF618, BLTP1, CDV3, HOXC12, EVPL, SLC37A1, DDX60L, PPARA, TTC39A, PLEC, SH3RF3, ITPR3, SLC2A12, CDC42BPA, TBC1D9, NUAK1, GTF2I, ZDHHC23, CGN, DYNC1H1, DCHS1, SEMA3G, ITGB4, AFAP1L2, ZNF677, PKD1, KLHL29, PPP3CA, TMEM150C, GLCE, STARD9, NNT, WNT5B, GGT5, NOTCH2NLC, ELFN1, MRAS, RNF150, RUBCN, PCDHA8, PAG1, RIPOR3, ZNF217, BIRC6, NKAIN2, TGFB2, DNAJC13, SLC26A2, ZNF649, PCDHGB2, FZD4, PTCH1, ADCY9, TBC1D2B, AVPR2, KMT2D, CHD6, TP53BP1, KTN1, HS2ST1, NKX6-1, NEO1, FCGBP, TTYH2, BAMBI, CACNG4, CBFA2T2, ANO5, SLC45A4, RNF170, STAC, BCOR, SMCR8, ZNF488, C6orf89, PCDHB10, KRT8, UTP20, PHLDB2, SLIT3, SACS, IL34, HERC1, GRIP2, GDA, CNOT1, FHOD3, FERMT1, HAUS3, ASB4, RAB11FIP1, UBR5, HTR1B, ELOVL7, MOB4, PTPRS, LRP1, G6PD, BGN, LZTS3, GNAO1, ZHX3, PLCD3, LDLR, KCNIP3, UBP1, AMBRA1, PLPP3, PRKDC, NTRK2, USP13, LRIG1, RAPGEF1, IGF2R, RBM20, SCRN1, CASKIN2, ARMCX4, ZZEF1, FAM20C, NFATC3, SOS2, SLC7A8, EPB41L1, NOMO3, NUP210, DNASE2, RBP1, NCOA1, KLHDC1, RAMP1, NECAB1, APCDD1L, CEP290, PKP2, NCOR1, TRIM6, PFKFB2, MALL, ZNF467, ADGRA2, LOC122526780, MYO9B, MYCBP2, BANK1, COL6A1, PCDHB8, ARHGAP35, LOXL4, PPP1R1B, DST, MRTFA, COL3A1, NTN1, PAQR8, CASP8AP2, NAP1L2, C5, TP53INP1, VPS13A, CBL, TOGARAM1, DUSP2, NSD1, ITPR2, NOSTRIN, FOXS1, FADS2, ARHGEF10L, TASOR2, CPNE3, PDZK1, NPBWR1, SPIN4, UAP1L1, MMP24, FAM181B, DTD2, IFIT3, COL11A1, DMXL2, DSP, CLTCL1, NECTIN3, MYL9, UMAD1, ST6GALNAC2, ARHGAP26, MRTFB, CDYL2, SP6, MEIOC, MEX3B, EPPK1, RAB11FIP4, MYLK, OSBP2, BAHCC1, ABCC3, FMN1, COL5A1, TEX15, L1CAM, PDZD4, CKAP5, KRT16, PLXND1, WASHC2C, SLC12A7, WASHC4, TNS2, SLC4A11, SPN, OLFML2A, SOX8, NMNAT1, MEGF6, LYST, KRCC1, PRRC2B, ATP9A, SDC3, C14orf132, ACACA, HOOK3, EP300, RAB43, ADSL, KIF7, PPFIBP2, AHCYL2, SRCIN1, AAK1, RCSD1, RETSAT, LAMB1, CLOCK, APOL6, AMOT, SLC6A6, KLHL24, L3MBTL3, BLTP2, SRP9, PRX, ZNF770, FGD6, LAMA5, DOK4, CPS1, AHNAK2, RAB17, SLC38A3, PIK3C2A, TRIM2, PPM1L, SLC35G1, HUWE1, TCF7L1, TLN2, FOXN3, RAD50, MCM3AP, PLXNB2, MYORG, CD160, ERBIN, CCN4, ACSS1, LRBA, CRYBG3, DOP1A, PRPF8, PROSER2, BOD1L1, XKR7, SNRPD3, MRC2, PCDH1, MICAL3, SGK3, SOWAHB, TGFBR3, JPH3, ERO1B, LRP4, GPRIN2, ZNF704, ZBTB46, REV3L, PRRT1B, FOXO3B, ARID4B, TNS3, COL7A1, HHIPL2, NOTCH2NLA, ALG10B, ZSCAN23, CFAP45, HNRNPLL, ZBTB8A, ANK3, MAPK11, ICE1, HECTD4, TMEM26, SNCA, DOCK9, TUB, GALNT9, TAOK3, HKDC1, FASN, CELSR2, TACC1, PODN, CEP126, FAAP100, PDK4, FLNC, FLI1, NHSL3, FAT4, ADD3, EDARADD, NR0B2, IL17RD, TNC, RPRD1A, CDH11, SLC35A3, DENND4C, YY2, MYO15B, SPATA31H1, BMPR2, CPLANE1, MAST3, HSPG2, PTGFRN, TCF20, CHIC1, BCORL1, SLC25A30, MYO9A, ZSWIM8, LONRF2, PLEKHA7, FSTL1, FOS, NEURL1B, ZNF703, PLIN4, TSHZ3, TSPAN8, RALGAPA2, PRP4K, ZC3H6, EFEMP1, FLNB, GATM, MFSD6, PPP2R3A, PPL, MLXIP, DMPK, HYCC1, NR5A1, MMP2, ROBO1, MTSS2, ITGAV, BMP8B, LRRC14B, OBSCN, PLEKHG4B, ZNF780A, LPCAT2, C1orf50, PIKFYVE, TLCD4, IDI1, REL, ANKRD11, SLC22A23, AFF4, KIF5C, CENPF, SSBP3, ITGB3, CALD1, RBM8A, PDXK, CHURC1, CD302, NPIPB12, CHST11, EHHADH, SPEN, SPTAN1, ZBED6, PLCE1, TMEM87B
